Source: Rummagene, which extracts columns of genes from supplementary tables. Genes are given as human symbols even where the study used another organism, and not in the table's order.

Genes (124): ABCB1, ABI1, ABLIM1, ADAM10, AFAP1L2, ANKS1A, ARFGEF2, ARFIP1, ARHGAP12, ARHGAP31, ARHGEF3, ATG10, ATP10A, ATP9A, AUH, BBS9, BCKDHB, CAMTA1, CASP10, CCDC85A, CCND3, CDC14A, CDC14B, CDH2, CDK6, CNTLN, COBLL1, COG6, COMMD10, CTNNB1, CYRIB, CYYR1, DDX60, DNAJC1, DNM3, EMCN, EPB41, EPSTI1, EXOC4, EXPH5, FLI1, GLCCI1, GNAQ, HIBADH, HLCS, IFI44, IGF1R, IMMP1L, ITGA6, JAM2, KANSL1, KIAA1549, KLF7, LCORL, LIMS2, LMBR1, LMTK2, LYPLAL1, MAN1A1, MAP3K4, MAPKAP1, MARCHF8, MBOAT2, MTA3, MTM1, MTMR3, NCOA1, NEBL, NEK5, NLRP1, NRP1, PALMD, PAQR5, PARP9, PBX3, PHF14, PHKB, PPA2, PPARD, PPP1R13B, PRKCH, PTAR1, PTPN4, RAD51B, RASSF8, RFX7, RHOBTB1, RIC8B, RPS6KC1, RUNDC3B, SGMS1, SHROOM4, SLC25A12, SLCO2B1, SNED1, SPOP, ST3GAL1, ST3GAL6, ST8SIA6, STAT1, STRN, SUCLG2, SYNE1, TBC1D4, TBL1X, TGFBR3, THSD4, TMEM65, TRIQK, TRPS1, UNC13B, UPF3A, USP54, USP6NL, VEZT, VPS36, VPS8, WDFY1, WDR7, XPO7, ZFPM2, ZHX3, ZNF280D, ZNF33B
Column: 41586_2025_9534_MOESM3_ESM.xlsx-Supplementary_Table_18-Unnamed_30

Genes (117): ABCB7, ACTN4, ADGRF5, ADK, AGAP1, AMOTL1, ANKH, AP1S2, AP2A2, APP, ARFGEF3, BCL2L1, CARD8, CCDC186, CCDC50, CCDC68, CDK13, CEP170, CLCN3, CPEB2, CREB1, CTNND1, CUL5, DNM2, DOCK7, DRC8, EIF2AK2, ELP4, ENG, ENTREP1, EPC1, EPN2, FAM168A, FCHO2, GCFC2, GCNT1, GRB2, GSK3B, IFIH1, IQGAP1, ITPKB, KANK1, KIDINS220, KLF3, KLHDC10, KLHL5, KMT5B, LARGE1, LATS2, LEF1, LHFPL2, LUZP1, MAP4K4, MBNL2, MCM9, MGST2, MICU1, MIGA1, MRPL1, MX1, NEDD4L, NFATC3, NR3C1, NREP, NRP2, OCLN, ORC4, PALD1, PBRM1, PCMTD1, PDCD10, PPM1A, PPP2R5A, PRKACB, PRKD1, PRR5L, PURA, QKI, QSER1, QTMAN, RAB30, RASAL2, RFTN2, RPL32, RYBP, SCP2, SERPINB6, SF1, SGK3, SH2D3C, SH3BGRL, SHLD2, SLC44A1, SLFN5, SMARCA2, SP4, SPRED2, SPTBN1, ST8SIA4, SUN1, TAFA2, TANK, TBC1D12, TGFBR2, TMEM245, TMPO, TTC3, UACA, UBE2E1, USP8, VPS50, XRRA1, ZDHHC17, ZDHHC21, ZFX, ZNF420, ZSWIM5
Column: 41586_2025_9534_MOESM3_ESM.xlsx-Supplementary_Table_18-Unnamed_31

Genes (36): ABHD18, ACACB, AHCYL2, ANKRD28, ANKRD36, ANKRD36C, ARHGEF28, ARL17B, CBR4, CNTNAP3, CX3CL1, DDX60L, FAXDC2, FBXL4, FUT8, GPD2, HERC2, HOMER2, ICA1, LIMCH1, MAPK14, MYRIP, PARN, PATJ, PCDH7, PTPRB, PTPRG, RIN2, SLC10A7, SLX4IP, SMAD9, SUMF1, TEK, THSD7A, ULK4, ZDHHC20
Column: 41586_2025_9534_MOESM3_ESM.xlsx-Supplementary_Table_18-Unnamed_32

Genes (60): ANKRD29, APC, ARNT2, C2CD5, CCDC7, CORO1C, DGKE, ENAH, EPHA4, FARS2, FBXL7, FHIT, FNBP1, FOXN3, FRMD4B, GMDS, HEG1, IKBKB, JARID2, JAZF1, KIAA1671, LAMA3, LDLRAD4, LIFR, LMCD1, LRMDA, LRRK2, MCU, MLLT3, NCOA3, OPHN1, PARP12, PGM5, PRELID2, PRIM2, RAPGEF2, RBFOX2, RNF213, RNF220, RPL34, RUNX1T1, SAMD12, SLC12A6, SMYD3, SPTAN1, SRBD1, STIM2, STOX2, STXBP6, TBC1D32, TBL1XR1, TFDP2, THADA, TMCC3, TSPAN9, UBE2G1, XAF1, ZNF423, ZNF704, ZZEF1
Column: 41586_2025_9534_MOESM3_ESM.xlsx-Supplementary_Table_18-Unnamed_33

Genes (53): AOPEP, APBB2, ASAP2, ATL2, ATXN1, AUTS2, AVEN, BBX, BCAS3, CBFA2T2, COMMD1, CPQ, CSTPP1, CTBP2, CYP20A1, EBF1, EEPD1, FGF12, GSN, HIP1, INPP5A, KAT6B, LCLAT1, LPGAT1, LPP, MAP2, NBEA, NCOA2, NEK1, NFIA, NHSL1, NHSL2, NIN, NUBPL, PARD3B, PBX1, PLCB1, PLCL2, PSD3, RPL35, RSU1, RTN3, SERGEF, SKIL, SMG7, STARD9, TANC2, TIMP3, TNRC18, TRAK1, UTRN, WWOX, ZNF532
Column: 41586_2025_9534_MOESM3_ESM.xlsx-Supplementary_Table_18-Unnamed_34

Genes (7): CHSY1, FKBP5, IGFBP3, IL4R, KCTD8, RPGR, RPL36
Column: 41586_2025_9534_MOESM3_ESM.xlsx-Supplementary_Table_18-Unnamed_35

Genes (7): AFF3, DNAH5, IL6R, RIMS2, RPL37, SULT1B1, TGFB2
Column: 41586_2025_9534_MOESM3_ESM.xlsx-Supplementary_Table_18-Unnamed_36

Genes (17): CDH23, CEMIP, FBXO34, INSIG1, KHDRBS2, LYST, MACROD2, NALF1, NRXN3, RPL38, RYR3, SAMD5, SH3RF3, SLCO2A1, SMAD3, TRPM6, VCAM1
Column: 41586_2025_9534_MOESM3_ESM.xlsx-Supplementary_Table_18-Unnamed_37

Genes (23): ABCC4, ACSL4, ADAMTS6, ALCAM, ANKRD33B, ATP8B1, CFH, CMIP, ENPP2, GNA14, MCTP1, MVB12B, MYOF, NDRG1, NUAK1, PDE4D, PDLIM1, PLEKHH2, RALGAPA2, RPL39, TMTC2, TNFAIP3, ZNF608
Column: 41586_2025_9534_MOESM3_ESM.xlsx-Supplementary_Table_18-Unnamed_38

Genes (19): ADGRG6, BNC2, EFEMP1, IER3, IL1R1, KCNJ6, KIF26B, LRRC1, MMRN1, PKHD1L1, PLA1A, PLA2G4A, PLCXD3, RAMP3, SDK1, SNTG2, TLL1, TSHZ2, UBA52
Column: 41586_2025_9534_MOESM3_ESM.xlsx-Supplementary_Table_18-Unnamed_39

Genes (5): ADAMTS4, ADAMTS9, ELL2, RPL41, STC1
Column: 41586_2025_9534_MOESM3_ESM.xlsx-Supplementary_Table_18-Unnamed_40

Genes (7): ADM, CEBPD, DDIT4, GADD45B, MT1M, MT1X, MT2A
Column: 41586_2025_9534_MOESM3_ESM.xlsx-Supplementary_Table_18-Unnamed_41

Genes (23): AKAP12, ANGPT2, BACE2, BHLHE40, CDKN1A, DEPP1, DUSP6, ERO1A, FGFR1, HIF1A, HILPDA, JUNB, LDHA, MAFF, NFKBIA, P4HA1, PLOD2, RCAN1, SMAD7, STEAP1B, TCIM, TM4SF1, WIPI1
Column: 41586_2025_9534_MOESM3_ESM.xlsx-Supplementary_Table_18-Unnamed_42

Genes (22): ACER2, ACTN1, ANO2, CERK, CHST15, CREM, CSGALNACT1, DYNC2I1, GALNT18, GNA13, HK1, MARCHF3, NGLY1, PHF10, PITPNM2, PXN, SCARB1, SLC2A3, STARD4, TIAM1, TNS1, WARS1
Column: 41586_2025_9534_MOESM3_ESM.xlsx-Supplementary_Table_18-Unnamed_43

Genes (11): FAM117B, FLT1, HPCAL1, INSR, IQSEC1, LDLR, MSRA, PIP5K1C, RGS3, SMAD6, TBCD
Column: 41586_2025_9534_MOESM3_ESM.xlsx-Supplementary_Table_18-Unnamed_44

Genes (13): ANKUB1, APOE, CGGBP1, CYP1B1, FILIP1L, GNG12, HSPA5, HSPD1, IFNGR2, JAG1, LPAR6, PKIG, SHOC1
Column: 41586_2025_9534_MOESM3_ESM.xlsx-Supplementary_Table_18-Unnamed_45

Genes (37): AP3S1, BTNL9, CD34, CLIC5, CTNNA2, DIPK2B, HES1, INPP5D, IVNS1ABP, JCAD, KBTBD2, KLHL20, LRP8, MFSD2A, NMT2, NPIPB4, NPIPB5, PLAT, PODXL, PPFIBP1, RNF19A, SH3BP4, SHROOM2, SLC31A1, SLC5A6, SLC6A6, SLC7A1, SLC7A5, SMYD2, SPC25, TDRP, TIE1, TMEM50B, TPST2, YES1, ZKSCAN1, ZNF366
Column: 41586_2025_9534_MOESM3_ESM.xlsx-Supplementary_Table_18-Unnamed_46

Genes (50): ACTB, ACTG1, ANKRD37, APOLD1, ARPC3, ARPP19, BNIP2, BSG, CANX, CAVIN1, CDH5, CRIP2, DDX18, DDX24, DYNC1LI2, EDN1, EIF5B, EMP2, FKBP1A, GJA1, GNAI2, GUK1, HNRNPK, LBR, LGALS3, MXI1, OMD, PEA15, PERP, POMP, PPA1, PTTG1IP, RAC1, RHOA, SERBP1, SERINC1, SERPINB9, SH3GLB1, SLC30A1, SMIM3, SPCS3, SRARP, SUGT1, TBX3, TMEM123, TPI1, TUBA1B, TUBB, VSIR, YWHAH
Column: 41586_2025_9534_MOESM3_ESM.xlsx-Supplementary_Table_18-Unnamed_47

Genes (44): ANXA1, CCDC82, CD46, CDC37, CLU, DDX5, EGFL7, FAM177A1, G3BP1, HLA-E, HYAL2, ICAM2, IL13RA1, IL6ST, KCTD12, KLF2, KLF6, LRRC32, MAPK1IP1L, MYCT1, NDUFV2, NPC1, NPDC1, PGK1, PIK3C3, PIK3R3, PLEC, PTP4A2, PXDC1, ROBO4, S1PR1, SLC2A1, SRGN, TCF25, TGM2, TIMP1, TMED10, TPM3, UBC, UBXN4, USO1, VCP, WTAP, YTHDC1
Column: 41586_2025_9534_MOESM3_ESM.xlsx-Supplementary_Table_18-Unnamed_48

Genes (196): ABHD2, ACSL3, ACTR2, ADAR, AEBP2, AKAP9, ANAPC16, APLP2, APPL1, APPL2, ARHGAP29, ARHGAP5, ATP2A2, ATP6V0E1, ATP6V1A, BACH1, BCAP29, BDP1, BOD1L1, BTG2, CAB39, CAPRIN1, CDC42, CFDP1, CHD4, CIRBP, CKMT2, CLTC, CMPK1, COL18A1, COPA, CTNNAL1, CYSTM1, DAAM1, DCAF10, DDX3X, DDX46, DDX6, DNAJC15, DNM1L, DYNC1H1, DYNC1I2, EIF2S2, EIF3A, EIF3E, EIF3J, EIF4A2, EIF4B, ETS1, FAM204A, FARP1, FKBP9, FN1, FXR1, GCC2, GLCE, GNAS, GOLGB1, GTF2I, HMGN1, HNRNPA2B1, HNRNPA3, HNRNPD, HNRNPDL, HNRNPH3, HNRNPM, HNRNPR, HOOK3, HP1BP3, HSP90B1, IFNAR1, JUND, KANK3, KCTD20, KDM5A, KIF5B, KLHL24, KTN1, LNPEP, MAPK1, MCL1, MED4, MFSD6, MORF4L1, MPHOSPH8, MPRIP, MPZL1, MTDH, NDUFS1, NDUFS4, NOL4, NR1D2, NSD3, OPTN, PABPC1, PAK2, PCBP2, PDXDC1, PHF20, PHF20L1, PJA2, PPP1R10, PPP1R2, PPP4R2, PPP6C, PRKAR1A, PRKD3, PRMT2, PROS1, PRPF40A, PTGES3, PTPN11, RAB11A, RAB14, RAB2A, RAB8B, RAD21, RANBP2, RBM17, RBM39, RBMX, RBPJ, RC3H2, RDX, RECK, RHOB, RHOQ, RIF1, RIPK1, RNF111, ROCK2, RSRC2, RSRP1, RYK, SAFB, SARAF, SDCBP, SELENOF, SERINC3, SERPINH1, SESN1, SF3B1, SKI, SLAIN2, SLC25A36, SLC38A2, SLFN11, SLK, SMARCA5, SNX3, SON, SPART, SPATS2L, SPEN, SQSTM1, SRRM1, SRRM2, SRSF10, SRSF11, SRSF3, SRSF7, STARD8, STAU1, SUB1, SYPL1, TAX1BP1, TBCA, TCEA1, TERF2IP, THRAP3, TM9SF2, TM9SF3, TMEM59, TMF1, TMOD3, TNKS2, TOP2B, TPM4, TPR, TRAK2, TRIP11, TSC22D1, UFM1, WASF2, XRCC5, YIPF4, YME1L1, YTHDF3, YWHAE, YWHAZ, YY1, ZBTB1, ZC3H7A, ZNF106, ZNF706, ZNF800
Column: 41586_2025_9534_MOESM3_ESM.xlsx-Supplementary_Table_18-Unnamed_49

Genes (22): ACSL5, ATOH8, ATP7B, BCAP31, CD109, CLDN5, DCLK1, DNAJC6, FAM107A, GALNT15, GGT5, HADHB, IRAK3, ITGA1, LSS, NLK, PHC2, SLC16A1, SLC16A6, SLC52A3, SORT1, ZC3H6
Column: 41586_2025_9534_MOESM3_ESM.xlsx-Supplementary_Table_18-Unnamed_50

Genes (19): ANGPTL4, ARRDC3, ASRGL1, CD59, CP, CXCL1, IL18R1, IL33R, PDK4, PITPNC1, PLIN2, SERPINE1, SLC26A2, SLC4A7, SLCO4A1, SOCS3, SOD2, UPP1, YBX3
Column: 41586_2025_9534_MOESM3_ESM.xlsx-Supplementary_Table_18-Unnamed_51

Genes (40): ABCD3, ACER3, ANXA2, ARRDC2, ARSB, ARSG, ATP11A, ATP1A1, CCDC149, CD99, CLEC2B, CNKSR3, ERG, HIVEP1, IFI16, LAMA5, MFAP3, MID1, MTHFD1L, MTUS2, NAMPT, NFKBIZ, OSMR, PARVB, PDE10A, PECAM1, PLEKHA7, PLSCR1, PLSCR4, PON2, RELL1, RNF145, SPAAR, SULF2, TIPARP, UBA6, VWF, ZFYVE28, ZMYND8, ZNF385D
Column: 41586_2025_9534_MOESM3_ESM.xlsx-Supplementary_Table_18-Unnamed_52

Genes (42): AGFG1, BABAM2, BCAR3, C1GALT1, CASS4, CDYL2, CEMIP2, CHKA, CLEC1A, CPD, DCLK2, DERA, ECT2, ESYT2, ETS2, FLVCR2, GALNT17, GBP2, HIF3A, IGF2BP2, JAK2, LDLRAD3, LEPR, MATN3, NEK3, NFIB, NOSTRIN, PAPSS2, PDGFC, PDXK, PGR, PRAG1, PRICKLE2, RAPGEF4, RCL1, SEMA6A, SERPINB1, SLC19A3, SLC1A1, SORBS2, TENT5A, TMEM87B
Column: 41586_2025_9534_MOESM3_ESM.xlsx-Supplementary_Table_18-Unnamed_53

Genes (22): ALPK1, CADPS2, CCSER1, CNTNAP3B, CPNE8, ELOVL7, GLIS3, HIPK3, ICAM1, IFNGR1, ITGAV, KCNMB4, MAP3K5, MAP3K8, MRTFB, OXNAD1, PELI2, PRKAG2, RANBP17, RIPOR2, SLC5A4, TPD52L1
Column: 41586_2025_9534_MOESM3_ESM.xlsx-Supplementary_Table_18-Unnamed_54

Genes (38): ATG7, BCR, BMPR2, CNOT8, CRIM1, DOCK4, EPB41L4A, ETV6, EVA1C, FAR2, FOXO1, HSD17B12, HTRA1, MTHFD2L, NEK7, OSBPL10, PDLIM5, PKP4, PRSS23, PTPN14, PTPRM, RAB27A, RCOR3, RNF144B, RPS6KA2, SAMD4A, SFMBT2, SH3BP5, SLC39A11, TLK1, TPST1, TTC28, TTC7A, WWP1, ZBTB16, ZFAND3, ZNRF1, ZSWIM6
Column: 41586_2025_9534_MOESM3_ESM.xlsx-Supplementary_Table_18-Unnamed_55

Genes (42): AAK1, ACACA, AFF4, ANAPC10, ATF7IP2, BRAF, CCNL1, CDC42SE2, CSPP1, DHRSX, DIAPH1, DIP2C, DNAJB6, DOCK1, FNDC3B, GNAL, JMJD1C, KMT2E, LRRFIP1, MAGI1, ME3, MRTFA, MTOR, MYO1E, NOTCH4, NUP58, PTK2, RAB1A, RAPGEF5, RASA1, RCHY1, SPIDR, SWAP70, TBC1D22A, TCF7L2, TNFAIP8, TTBK2, UBR1, UBR4, USP37, VGLL4, ZHX2
Column: 41586_2025_9534_MOESM3_ESM.xlsx-Supplementary_Table_18-Unnamed_56

Genes (21): ADIPOR2, AFDN, AGTPBP1, CTIF, DENND3, DOCK9, FMNL2, FOSL2, GRB10, MIA2, NSUN6, PLEKHG1, PLXNA2, PRKCE, RASGRF2, RFTN1, SHANK3, ST6GALNAC3, TBC1D8, TBC1D9, TNFRSF10D
Column: 41586_2025_9534_MOESM3_ESM.xlsx-Supplementary_Table_18-Unnamed_57

Genes (64): ADGRL2, ANXA3, ATP2C1, BRD4, CCNY, CDYL, CLEC16A, CNOT6L, CNST, CYLD, CYTH1, DAB2IP, DENND5A, DEPTOR, EGFR, EGLN1, ETFA, FAM219A, FAT4, HDAC4, ITGA2, MAP2K1, MCF2L, MCPH1, MEF2A, MGAT5, NEDD9, NPAS2, NR3C2, NXN, PALM, PAM, PHACTR1, PIAS2, PIP4K2A, PLEKHA1, PPP3CC, PRKCA, PTPN12, RAB5A, RAI14, REEP3, RIMKLB, RNF217, RREB1, RTN1, SEC14L1, SERINC5, SHC2, SMG1, SORBS1, SPIRE1, STAU2, STX18, SUSD6, TES, TFRC, TNFRSF10B, TRIO, TSHZ1, TSPAN14, WWC2, XXYLT1, ZMIZ1
Column: 41586_2025_9534_MOESM3_ESM.xlsx-Supplementary_Table_18-Unnamed_58

Genes (76): AASS, ADNP, AHI1, ANKRD12, ARFGAP3, ARHGAP26, ARHGEF7, ARL13B, ATF6, B4GALT5, BAZ1A, BOC, CAMK2D, CCNH, CHD1, CHIC2, CLIP1, CRBN, CRY1, DARS1, DCP2, DENND4A, DHX15, ELF2, FGFR1OP2, GABPB1, GBE1, HACE1, HIVEP2, HSD17B4, HYCC1, INTS6, JAK1, KALRN, KHDRBS1, LARP4, MAN2A1, MAP3K13, MAP3K20, MCC, MDM2, MOSMO, MTUS1, NAP1L1, NAV2, NFKB1, NOL10, PRDM2, PRKX, RAB21, RAP1B, RARS2, RBMS1, SESTD1, SIK3, SIPA1L2, SLC22A23, SMARCC1, SMCHD1, SNX9, SPATA6L, SSH1, STAT3, SVIL, SYTL4, TACC1, TMEM165, TRIM22, UBE2D3, UGP2, USP13, VMP1, VPS13D, XRN2, ZCCHC2, ZRANB2
Column: 41586_2025_9534_MOESM3_ESM.xlsx-Supplementary_Table_18-Unnamed_59

Genes (14): CYRIB, EMP1, FOS, FRMPD3, GFAP, GYG2, HSPA1A, HSPB8, JUN, JUNB, MAN1C1, MATN2, NPNT, ST6GAL1
Column: 41586_2025_9534_MOESM3_ESM.xlsx-Supplementary_Table_19-Supplementary_Table_19_Astrocyte_Modules

Genes (23): ANO4, C8orf34, DCLK1, DIPK2B, DSCAML1, FYB2, GRIA1, GRIA3, GRID2, GUCY1A1, IGFBP5, ITGBL1, KCNN2, NLGN1, SEMA5A, SH3GL2, SLC38A1, SORBS2, SPARC, STXBP5L, SYNDIG1, TSHZ2, USH1C
Column: 41586_2025_9534_MOESM3_ESM.xlsx-Supplementary_Table_19-Unnamed_1

Genes (30): ADAMTS9, ARHGAP6, B3GAT2, CALCRL, CDON, CERS6, DGKB, DLGAP1, DPP6, ELN, GFPT2, GRM8, ID1, IFI44L, KCNE4, KCNJ3, LDB2, MAN1A1, MSX1, NR4A1, OSGIN2, PFKFB2, RGS9, RIPK2, S100B, SEMA6A, SEZ6L, SGK1, SLCO3A1, VWCE
Column: 41586_2025_9534_MOESM3_ESM.xlsx-Supplementary_Table_19-Unnamed_2

Genes (5): ADAMTS18, DPP10, GPC6, SYNPO2, TNC
Column: 41586_2025_9534_MOESM3_ESM.xlsx-Supplementary_Table_19-Unnamed_3

Genes (30): ABCC4, ACTN2, ADAMTSL3, ALPK1, ANGPT1, ARMC3, ARRDC4, CFAP299, CFAP47, COBLL1, CRYAB, CXCL2, CXCL3, DPYSL3, GALNT15, HS3ST3A1, ID3, IFI16, KAZN, KITLG, L3MBTL4, LMO2, PLCE1, RASL12, SERPINI2, SKAP2, SMAD9, SNED1, VCAN, WDR49
Column: 41586_2025_9534_MOESM3_ESM.xlsx-Supplementary_Table_19-Unnamed_4

Genes (39): ARHGAP10, ARRDC3, ARSG, C3, CCSER1, CDKN1A, CHODL, CHSY3, CSMD2, DACH2, DNAH14, DNAH5, GABRE, GALNT17, GNAI1, GPX3, HCN1, HMOX1, ITPR1, LAMA2, LGMN, MARCHF3, MBP, MTCL1, PARP8, PCLO, PRAG1, PRTG, RETREG1, RTN1, SLC25A21, SLC8A1, SLIT2, STK32A, SULF2, SYNE2, TRIM5, TXNIP, VAT1L
Column: 41586_2025_9534_MOESM3_ESM.xlsx-Supplementary_Table_19-Unnamed_5

Genes (26): ARHGEF3, C11orf96, CD44, CEBPD, CHI3L1, CHI3L2, COL4A1, CP, CRISPLD1, DEPP1, ELL2, GADD45A, HILPDA, ICAM1, IL1R1, IL1RAP, IQGAP2, LTF, NAMPT, PLSCR1, RASGEF1B, SLC16A7, SLC39A14, SNTG2, SOD2, SULF1
Column: 41586_2025_9534_MOESM3_ESM.xlsx-Supplementary_Table_19-Unnamed_6

Genes (37): APOL6, ATP11A, BAG3, C1RL, COL4A2, COLEC12, CPNE8, FABP5, FN1, GHR, HS3ST3B1, ITPKC, KCND3, KCNQ3, LOXL2, MAP1B, MAPRE2, MEGF11, MT1X, NOCT, NOD1, NRP1, NRP2, PAM, PLAGL1, PROS1, PYGL, RBPMS, RFTN1, SEMA3E, STUM, THSD4, TMBIM1, TNS2, UGCG, WARS1, WIPF1
Column: 41586_2025_9534_MOESM3_ESM.xlsx-Supplementary_Table_19-Unnamed_7

Genes (36): AHNAK, ATOH8, C1orf87, CFAP54, COL21A1, COL4A6, DOCK11, DPYD, FANCL, FAP, FBN1, FBXL2, GMPR, LIX1, LRAT, MAML3, MTURN, NHS, PBX3, PLEKHA5, PLXDC2, PPM1E, RGR, RGS22, RNF19A, SHISA6, SHTN1, SNTB1, SPAG1, SRGAP2, SRGAP2B, SYNM, SYTL4, TMTC1, USP54, WDR45
Column: 41586_2025_9534_MOESM3_ESM.xlsx-Supplementary_Table_19-Unnamed_8

Genes (49): ABI3BP, AFF3, ARHGEF4, BICD1, CCDC14, CERK, CFAP44, CTSH, CTXND1, DAAM2, DCDC1, DNAH6, FREM1, FRMPD2, FRMPD4, FSIP1, FSTL5, GINS3, GPR137C, GRIK4, HMGCS1, HYDIN, ID2, ID4, IDI1, INPP4B, INSIG1, KIF6, LMNTD1, MSMO1, MTSS1, NR4A3, P2RX7, PRKAG2, RIN3, RNF220, RPL10, SEMA3A, SHANK2, SLC16A9, SLC24A4, SLC38A2, SNRPN, ST6GAL2, ST6GALNAC3, TOB1, TOGARAM2, TSNARE1, VWA3A
Column: 41586_2025_9534_MOESM3_ESM.xlsx-Supplementary_Table_19-Unnamed_9

Genes (64): ABTB2, ADCY8, AEBP1, AGMO, ANKRD6, ANTXR1, AP1S2, AQP4, ARHGEF17, ATP13A3, BMPR1A, C1orf198, CAMK1D, CEP78, CLIP2, DCLK2, DDHD1, DEAF1, DLG5, EEPD1, FAM135B, GAN, GEM, GNB4, GPC4, GREB1, GSE1, GSN, H3-3B, HS6ST1, IL33, KIF5C, LAMA4, LRIG1, LTBP1, MASP1, MGAT5, N4BP2, NAV1, NAV2, NBN, NR4A2, NTNG1, OFD1, OGFRL1, PHYHD1, PITPNA, PITPNM2, PLAAT3, PLEC, PPFIA1, PRKCE, PRMT2, PRR5L, PRRX1, RUBCN, SANBR, SEMA6D, SLC20A2, STARD9, TTLL5, WNK2, ZBTB7C, ZNF704
Column: 41586_2025_9534_MOESM3_ESM.xlsx-Supplementary_Table_19-Unnamed_10

Genes (78): ACO2, ADAM22, ADCYAP1R1, ADGRV1, AHCYL2, ARAP2, ARNT2, AZIN1, B3GALT5, BRINP1, CBX5, CCDC148, CDC42SE2, CEP126, CIBAR1, CKMT2, CNKSR3, COL4A5, COTL1, CREB5, CSPP1, DAPK1, DDX3X, DGKD, DNMBP, DYNC2H1, EZR, FAM13A, FDFT1, FEZ1, FRMD6, GABPB2, GASK1B, GFOD1, GOLM1, GPM6B, GTF2F2, HEATR5A, INPP4A, IQCK, KANK1, KCTD13, LGI1, LRRC8A, MTSS2, NPHP1, NUP188, PHLPP2, PHTF1, PIK3CB, PPP1R3C, PRDX6, PTPN14, PTPRJ, RAVER2, SCG3, SH3PXD2B, SNX25, SNX7, SOX2, SPEF2, SPESP1, SPIRE1, SPOCK2, SRGAP1, ST3GAL5, TDRP, TESK2, TLE1, TLR4, TMEM144, TMEM178B, TOB2, TTLL9, ZDHHC14, ZNF117, ZNRF1, ZNRF3
Column: 41586_2025_9534_MOESM3_ESM.xlsx-Supplementary_Table_19-Unnamed_11

Genes (24): AKAP6, ATP9A, CFAP43, DHRS3, DNAH9, FRY, KREMEN1, LRRIQ1, MIPOL1, MOB1B, ODAD2, ODF2L, PACRG, PCED1B, PCSK6, PHYHIPL, PRKG1, PRKX, PRUNE2, PTPRD, RGS12, SEMA3B, TENM3, TMEM123
Column: 41586_2025_9534_MOESM3_ESM.xlsx-Supplementary_Table_19-Unnamed_12

Genes (12): CDH23, COL27A1, FBXO32, GRK5, IQCJ-SCHIP1, MOB3B, MT1M, NFATC2, RAPGEF4, RPL14, RUNX1, TOP6BL
Column: 41586_2025_9534_MOESM3_ESM.xlsx-Supplementary_Table_19-Unnamed_13

Genes (18): ACTA2, ADARB2, APOLD1, EGLN3, H2AC6, MRAS, MT1F, NUDT4, PDZRN4, PLCL1, PLCL2, SDK1, SELENOP, SLC44A5, SLC5A3, SMTN, STK17B, VSIR
Column: 41586_2025_9534_MOESM3_ESM.xlsx-Supplementary_Table_19-Unnamed_14

Genes (21): C1QTNF7, CCBE1, CHST9, CSTB, FILIP1L, FTH1, GLRX, IL7, P2RY12, P2RY14, RAB11A, RPL11, RPL12, RPL23, RPL24, RPL32, RPS11, RPS25, RPS27, RPS6, RUNX2
Column: 41586_2025_9534_MOESM3_ESM.xlsx-Supplementary_Table_19-Unnamed_15

Genes (21): ATP5F1E, ATP5ME, DBI, EIF1, FXYD1, MT1E, MT1G, MT2A, MT3, RPL23A, RPL41, RPLP2, RPS24, S100A1, S100A6, SRP14, SRPX2, SRSF7, TPT1, UQCR10, UQCRB
Column: 41586_2025_9534_MOESM3_ESM.xlsx-Supplementary_Table_19-Unnamed_16

Genes (5): CEMIP, HMGN1, KNOP1, RPL18, TAF1D
Column: 41586_2025_9534_MOESM3_ESM.xlsx-Supplementary_Table_19-Unnamed_17

Genes (44): ABCD4, ANO6, AP3B2, ARHGAP42, AVIL, CACNA1C, CBFB, FAT3, FGF1, FGFR1, FSTL4, GALNT10, GPCPD1, HSPH1, KCTD3, KIAA1549L, LDLRAD4, MAP2, MRTFB, NEK3, NFASC, NRG2, PFKFB4, PHACTR2, PNKD, RAB27A, RGS6, RPL37, SEC11C, SKI, SLC14A2, SLC25A37, SORBS1, SPATA9, STAMBPL1, TENM4, TPRG1, TSPAN14, TTLL7, UBC, UNC80, WWTR1, ZC3HAV1, ZNF790
Column: 41586_2025_9534_MOESM3_ESM.xlsx-Supplementary_Table_19-Unnamed_18

Genes (90): ACTN4, AKAP13, ALG14, AP3B1, ARHGAP35, ARMC9, ARPC2, ATP6V1H, BMPER, C1orf54, CA12, CAMK2D, CCN1, CDC14A, CEPT1, CGNL1, CLIP1, CNOT6L, CPD, CTH, CYB5B, DDR2, DRAM2, ELMOD1, ENTREP2, EOGT, EPB41L4A, EPS8, EXT1, FAM135A, FAR1, FARSB, FAS, FEZ2, FIGN, FTCDNL1, GBE1, GCLM, GSTO2, GYG1, HSPA4L, IARS1, IMMP2L, LEKR1, LHFPL6, LIN7A, LRPPRC, MAPK4, MDFIC, MGST1, NCOA7, NOL10, NQO1, NSD3, NUDT21, OPHN1, PALLD, PCCA, PCGF5, PDZD2, PLS3, PNPLA8, PPIL4, PTK2B, PTPN9, RAB21, RANBP9, REV3L, RHOBTB3, RNF103-CHMP3, RNF217, RUFY3, RYBP, SEPTIN11, SHLD2, SIPA1L2, SLC41A3, SMIM12, SND1, SPPL2A, SQSTM1, SUZ12, SVIL, TRIO, TSC22D1, TTC39B, UBE2H, WTAP, ZNF274, ZNF44
Column: 41586_2025_9534_MOESM3_ESM.xlsx-Supplementary_Table_19-Unnamed_19

Genes (33): ANGPTL4, BARD1, CCL2, CDC7, CLIC4, DLGAP2, ENTREP1, FAM20C, FOSL2, GADD45B, GALNT16, GFRA1, HELB, LIMK2, MAP3K14, MYH9, NDRG1, OSMR, PDK1, PML, PXDC1, RASD1, RPL21, SERPING1, SOCS3, SPSB1, TIMP2, TMCC2, TPST1, UBASH3B, YBX3, YTHDF1, ZFP36
Column: 41586_2025_9534_MOESM3_ESM.xlsx-Supplementary_Table_19-Unnamed_20

Genes (51): ALDH1L1, ANOS1, ASAP3, B4GALT5, BAALC, BCL6, BHLHE40, C3orf70, CD99, COQ8B, DERA, DGKH, DPYSL2, F3, FAM124A, FAT4, FGF2, FSTL1, GAS6, HIVEP2, HMGCLL1, IGFBP7, ITPKB, KIAA0586, KLF7, LDLR, LIMS1, LSM6, METTL2B, MFHAS1, MINK1, PARP9, PLD2, PLSCR4, RADIL, RFX4, RPL22, SEMA3D, SHISA5, SLC16A2, SMARCA1, STAT1, STAT3, STOM, TBC1D30, TMED10, TMEM87B, TRMT9B, UBAC2, ZNF608, ZNRF2
Column: 41586_2025_9534_MOESM3_ESM.xlsx-Supplementary_Table_19-Unnamed_21

Genes (79): ABCA1, ACKR3, ADAR, ADCY9, ADORA2B, AGO2, AHDC1, AMPD3, APPL1, ATN1, ATXN7L1, BACE2, BCR, BMPR2, BNIP3L, BRD4, CABIN1, CASP7, CCNL1, CDHR3, CORO2B, DDI2, DICER1, DIP2C, DNER, DTNBP1, EFHD1, EPB41L1, ETV1, FOXK1, FRMD3, GPI, GYS1, HK1, HUWE1, IFFO2, IMPA2, ITGA6, MACF1, MMP16, MPZL1, MSN, MSRA, MYO18A, NACC2, NEK6, PADI2, PFKFB3, PHC2, PHLDB1, PKD1, PLEKHM2, PPFIA4, RAI1, RASA3, RGS20, RHOU, RIPK1, RNF144A, RPL23, RRBP1, RUNX1T1, SAMD4B, SEC14L1, SEPTIN8, SH3BP2, SLC22A23, SLC6A11, SOCS7, SPTLC2, STAT5B, TBC1D1, TBC1D2B, TLE3, TNS1, TRERF1, TTYH2, USP32, VAV2
Column: 41586_2025_9534_MOESM3_ESM.xlsx-Supplementary_Table_19-Unnamed_22

Genes (106): ABHD2, ACOX1, ADRA1B, AKAP12, ANKRD12, ARHGAP29, ARHGEF11, ARHGEF12, ARL5B, ASPH, AUH, BCLAF1, BEND6, CAMSAP2, CAPZA2, CILK1, CLSTN1, CMTM4, CPT1A, CRY2, CTDSP2, CTNNA1, CTNNB1, DCAF5, DIPK1A, DPY19L3, ELMO2, ELOVL5, EMX2, FAM177A1, FBXO21, FGFR2, GAB1, GNAL, GPR155, GTPBP8, HDGFL3, IFNGR1, IL6ST, INTS10, ITGB3BP, JARID2, KAT6A, KBTBD2, LMO4, LRP12, MAP2K1, MAP3K5, MCUR1, MGA, MLH3, MTARC2, MTMR3, NAPB, NDP, NHERF1, NID1, NT5C2, NUDT3, NUFIP2, NUP98, PAG1, PDXK, PKM, POLR2A, POLR3A, PPM1D, PPP1CB, PSAT1, RAB5A, RALGAPA2, RIN2, RLF, RPL24, RPS6KA5, RREB1, SEMA4B, SH3GLB1, SLC25A12, SMURF2, SNAPC3, SNTB2, SOAT1, SP1, SPIN3, SPRY2, SS18, STAU1, STK3, TGFB2, TGFBR3, TMEM65, TMTC2, TP53BP2, TRIM69, TSPAN3, TTC23, TULP3, VAMP4, WBP1L, WBP2, YY1AP1, ZNF208, ZNF292, ZNF493, ZNF678
Column: 41586_2025_9534_MOESM3_ESM.xlsx-Supplementary_Table_19-Unnamed_23

Genes (37): ACTR3C, ACVR1, ADAM12, AKAP10, ARID5B, CACHD1, CD36, CNN3, CRIM1, CTTNBP2NL, DENND4A, FAM107B, FLOT2, GAB2, GNA14, HIPK3, HOPX, IL6R, IRAG1, IRS2, LGALS3, MAOB, NEO1, PMP22, PRKAR2B, PSMG4, PTCHD1, RGL1, SLC44A3, SMAD1, SP110, SYBU, TBC1D24, TMEM164, TRANK1, UBE2B, UNC5C
Column: 41586_2025_9534_MOESM3_ESM.xlsx-Supplementary_Table_19-Unnamed_24

Genes (40): ABCC9, ACTN1, ANO5, BNIP3, CCND2, CMIP, CSRP2, DAB2IP, E2F7, EPAS1, ETV6, GLI2, HGF, INPP5F, MIDEAS, MYO1E, NEDD9, OSTF1, PGK1, PHACTR3, PLOD2, RALGDS, RELL1, RIGI, RND1, RPL26, SAMD4A, SCARA3, SLC22A4, SLC9B2, SMAD3, SMAD6, SPRING1, STK24, SUSD6, TIPARP, ZCCHC24, ZFP36L2, ZFYVE28, ZIC1
Column: 41586_2025_9534_MOESM3_ESM.xlsx-Supplementary_Table_19-Unnamed_25

Genes (15): ABCA3, AMD1, ARHGAP39, DST, EVA1C, P3H2, PGCKA1, RPL27, SEPTIN9, ST3GAL1, TANC1, TBC1D15, TEX2, TNFRSF10B, TP53
Column: 41586_2025_9534_MOESM3_ESM.xlsx-Supplementary_Table_19-Unnamed_26

Genes (12): ARSF, CELF4, FMN1, GRIK2, GRM5, KCND2, LGR6, LRRTM4, LUZP2, PAK3, RBFOX1, RPL28
Column: 41586_2025_9534_MOESM3_ESM.xlsx-Supplementary_Table_19-Unnamed_27

Genes (58): AK5, ANK3, ASIC2, ATP8A2, ATRNL1, CA10, CBLN2, CDH13, CDH18, CHRM3, CNTN4, CNTNAP2, CNTNAP5, CSMD1, CSMD3, DCC, DSCAM, EDIL3, FGF12, GABRG3, GRIN2A, GRIN2B, HS6ST3, IGSF21, IL1RAPL1, KCNC2, KCNH7, KCNIP4, KCNQ5, KHDRBS2, LHFPL3, LINGO2, LRRTM3, MDGA2, MTUS2, MYT1L, NELL1, NXPH1, OPCML, PCDH11X, PTPRT, RALYL, RIMS2, ROBO2, RPL29, RYR2, SHISA9, SLC24A2, SNTG1, SORCS1, SORCS3, SPOCK3, SYNPR, SYT1, TMEFF2, TMEM132D, XKR4, ZNF536
Column: 41586_2025_9534_MOESM3_ESM.xlsx-Supplementary_Table_19-Unnamed_28

Genes (56): ADAM28, ADAMTSL1, ADGRL2, ANKRD30BL, AOAH, APBB1IP, ARHGAP15, ARHGAP22, ATP8B4, BLNK, CDH12, CNTN5, CSF1R, CTNNA3, DISC1, DOCK10, DOCK2, DOCK8, DOK6, ELMO1, FOXP2, FRMD4B, FYB1, GABBR2, GALNT13, GALNTL6, GRIK1, HS3ST4, IKZF1, INPP5D, IPCEF1, KCNAB1, KHDRBS3, KIAA1217, KIRREL3, KSR2, MARCHF1, MRC1, NRXN3, PCDH15, PDE1C, RASGEF1C, RBFOX3, RCAN2, SAMSN1, SH3KBP1, SLC2A13, SLCO2B1, ST18, SYK, SYN2, SYN3, SYT16, TENM1, ZNF385D, ZNF804A
Column: 41586_2025_9534_MOESM3_ESM.xlsx-Supplementary_Table_19-Unnamed_29

Genes (30): AADAT, APBA2, CACNA1B, CHST1, CLSTN2, DIO2, ELAVL3, EPHB1, FLACC1, FRMD4A, GNG7, GRIN2C, GUCY1A2, GULP1, HUNK, KIAA1755, LPAR1, LRFN2, MICALL2, MSANTD4, OLFM1, OLFM2, OTOGL, PIPOX, PPP2R2C, PRR5, SLC6A1, SYNE1, TRIB2, TTYH3
Column: 41586_2025_9534_MOESM3_ESM.xlsx-Supplementary_Table_19-Unnamed_30

Genes (32): ACSL6, AMER2, ATP1A2, C2orf72, CC2D2B, CCDC190, CNTN6, COL25A1, COL28A1, CUBN, ENPP3, FAM217B, FBLN1, GAS2, GDAP1, KCNA2, KCNIP1, MACROD2, MGAM, MN1, NELL2, PAH, PURG, RPL32, SLC26A7, SLCO1C1, SYCP2L, TENM2, TMEM132A, TPTE2, TTC29, VXN
Column: 41586_2025_9534_MOESM3_ESM.xlsx-Supplementary_Table_19-Unnamed_31

Genes (36): ABCD2, ACSBG1, ACSS1, ARHGAP23, CACNA1A, CDK18, CHST7, CNTFR, COL5A3, CPM, DGKZ, ETV5, GAREM2, HES5, HES6, ITGA7, KCNJ16, KIFC3, KLKB1, NDRG2, PDE10A, PIK3C2B, PLEKHA6, POU3F2, RGCC, SFXN5, SHC3, SLC24A3, SLC25A48, SLC4A8, SNTA1, TBC1D10A, TEF, TET3, TMEM184B, TPCN1
Column: 41586_2025_9534_MOESM3_ESM.xlsx-Supplementary_Table_19-Unnamed_32

Genes (18): ATL2, ATP2C2, BRINP2, CDH10, FAM171B, GABRA2, GJB6, GPAM, GRK3, GRM3, HSD17B6, LRP8, MYORG, RNF144B, RPL34, SLC1A2, TMEM108, VAV3
Column: 41586_2025_9534_MOESM3_ESM.xlsx-Supplementary_Table_19-Unnamed_33

Genes (50): ADRA1A, ALCAM, AMN1, AMY2B, ASB3, ATP13A4, BHLHE41, CAMK4, CHKA, CYP4V2, DDIT4, DPP8, DTWD2, EDNRB, EPM2A, FAM171A1, FGFR3, GRIA2, HEPH, HMGN3, LRRC4C, LRRN1, MAT2A, METRN, MOXD1, MRO, MYO10, NCKAP5, NKAIN3, NRXN1, P2RY1, PDE3A, PIK3R1, PON2, POU6F2, PPARGC1A, RGN, RHBDL3, RNF182, RPL35, SCD, SCLT1, SDC3, SLC25A18, SLC30A10, SSPN, THSD1, TMEM47, TTPA, VEGFC
Column: 41586_2025_9534_MOESM3_ESM.xlsx-Supplementary_Table_19-Unnamed_34

Genes (14): AGBL1, CALCB, GABRA4, HS3ST5, LYPD6B, PDE3B, PIK3C2A, PLA2R1, RIMS1, RPL36, SGCD, SSX2IP, TBC1D4, TRPM3
Column: 41586_2025_9534_MOESM3_ESM.xlsx-Supplementary_Table_19-Unnamed_35

Genes (9): CALN1, HPSE2, NT5E, RPL37, SLC13A5, WFDC1, WIF1, XYLT1, ZNF98
Column: 41586_2025_9534_MOESM3_ESM.xlsx-Supplementary_Table_19-Unnamed_36

Genes (17): ADAMTS19, ANKUB1, BCL2L14, DLC1, FSIP2, GRIA4, LPAR6, LRRC7, MAK, MYRIP, PDE5A, PLD5, RPL38, SGCZ, SHOC1, TSHR, TTN
Column: 41586_2025_9534_MOESM3_ESM.xlsx-Supplementary_Table_19-Unnamed_37

Genes (7): CTNNA2, DIAPH3, ILDR2, MYBPC1, RPL39, ST6GALNAC5, TRIM29
Column: 41586_2025_9534_MOESM3_ESM.xlsx-Supplementary_Table_19-Unnamed_38

Genes (51): A2ML1, ACOT11, ADGRB1, ANKDD1A, APBB2, ARRB1, BCAN, BMP7, CAMK2G, CASKIN1, COL16A1, CSPG5, DISP3, EAF2, EMID1, GABBR1, GRAMD4, HIP1R, IGDCC3, JAKMIP1, KCNJ10, KIF21B, KNDC1, LHPP, LRRC4B, LRRN2, MAP2K6, MFGE8, MMD2, NCAN, NEB, NOTCH1, NWD1, OAF, OSBPL3, PABPN1, PDE9A, PDGFRB, PNISR, PSD2, RAPGEF3, SACS, SLC15A2, SNRNP70, SREBF1, TAFA1, TEX15, TMEM132B, TSPOAP1, UBA52, UNC5D
Column: 41586_2025_9534_MOESM3_ESM.xlsx-Supplementary_Table_19-Unnamed_39

Genes (49): AMZ1, C2CD5, CC2D2A, CCDC18, CCNC, CGGBP1, CLYBL, COX20, CRLF3, DENND1B, EFCAB7, ERLEC1, FAM181B, FTL, GNPTAB, HDDC2, HECTD2, HEPN1, IFNGR2, INSYN2A, KCNB1, KLHL28, PAQR3, PDXDC1, PFDN1, PIGC, PPP1R9A, PRSS23, PSMA3, RAPH1, RDX, RHBDL2, RPL41, S100A13, SAT1, SGCE, SLC35D4, SLIRP, SPATA1, SPATA6L, STRADB, SYCP2, TMLHE, TRDN, TRIM13, USP45, WDR12, WWP1, ZSCAN31
Column: 41586_2025_9534_MOESM3_ESM.xlsx-Supplementary_Table_19-Unnamed_40

Genes (109): ADD1, AKT2, ARGLU1, ARHGEF10L, ASAP2, B3GAT1, B4GALNT4, C10orf143, C1orf52, CAMK2B, CAPN2, CCDC144A, CCDC149, CCDC186, CCNL2, CD38, CDC42EP4, CLMN, COL11A1, COQ9, CTIF, CUEDC1, CYP46A1, DAB1, DDX17, DDX46, DENND2B, DGKG, DNMT3A, DPF3, DTX1, EFR3B, ERCC6, ERI3, EXOC7, FAM81A, FLT1, GATAD1, GNAO1, GOLGA8A, GPR173, GPSM2, HHIPL1, HIVEP3, HNRNPDL, IDH2, INPP1, IQSEC1, ITPK1, KDM2B, KDM5D, LAMA1, LPIN1, LRP1, LRRC58, LRRC69, LRRC75A, MAPKBP1, MKRN3, MPHOSPH8, NCOR2, NDST1, NINL, NPFFR1, NUP42, PACS2, PAPPA2, PARP6, PFKP, PNN, PRDM16, PREX1, PRKCQ, PTGFRN, PTMA, RAB6B, RBM28, RNF213, RSRP1, RXRA, SDS, SEC14L2, SF3B1, SH3RF3, SMARCD3, SON, SORCS2, SOX13, SRSF5, STMP1, STX16, SUGP2, TAB1, TIA1, TMEM220, TMOD2, TRIM8, UCK2, UPP2, UTP23, VEGFA, ZBED5, ZBTB1, ZC3H7A, ZMIZ1, ZNF235, ZNF423, ZNF439, ZXDC
Column: 41586_2025_9534_MOESM3_ESM.xlsx-Supplementary_Table_19-Unnamed_41

Genes (39): ABR, ADHFE1, AMZ2, APC2, ARMH1, ARSB, CHD4, CIRBP, DRC11, DYNC2I1, EXTL2, FADS1, FADS2, FAM167A, GTF2IRD1, HEATR4, HES1, LCNL1, LUC7L, LUC7L3, NBPF26, NDRG4, NIPSNAP2, NKAIN4, NRBP2, NSMF, NTM, PAMR1, PNPLA7, PPM1H, PTGDS, RASSF4, RGMA, RNPC3, SLC25A29, SLC9B1, SREBF2, SRRM2, TTLL4
Column: 41586_2025_9534_MOESM3_ESM.xlsx-Supplementary_Table_19-Unnamed_42

Genes (175): ADI1, AFG1L, AGL, ANKMY1, AR, ARHGEF6, ARMC2, ARMCX4, ASAH1, ATG4C, ATXN3, B3GALNT2, BICRAL, BRD10, BRWD3, C12orf60, CAMTA1, CAPS2, CARF, CASK, CATSPERE, CCDC102B, CCDC125, CCDC171, CCDC50, CCDC59, CCDC7, CDIP1, CEP295, CHD1L, COLQ, CRB1, CRPPA, CRYL1, CYREN, DKK3, DMXL2, DOCK1, DPH6, DRC8, EHMT1, EML5, EML6, EVI5, F8, FAM120C, FAT1, FHIT, GALC, GARNL3, GATM, GDPD1, GK5, GLIPR1L2, GOLGA1, GOLGA8B, GPLD1, GPR39, GRM1, GSAP, GTF2IRD2B, HELQ, HIVEP1, HMGA2, HMGCR, INTS6L, KANTR, KIF27, KLHL23, KRABD5, KYAT3, LCORL, LDAH, LEPR, LETMD1, LMBR1, LMO7, LRBA, LRRC28, MAP3K2, MCPH1, ME2, METTL24, MIA2, MPHOSPH9, MROH8, MTERF1, MTHFD2L, MYLK, NAALADL2, NBEAL1, NPIPB5, NRDE2, NREP, NSMAF, NSUN6, NUMA1, OARD1, OGDH, PAK1, PANK3, PDE8A, PDPR, PER3, PHF14, PLEKHA2, PLGRKT, PON3, POU3F3, PPARA, PPP1R10, PRDM10, PRMT3, PRP4K, PRTFDC1, PSMD11, PTS, RAB28, RFLNA, RNF146, RNF43, S100PBP, SCAF11, SCN11A, SFPQ, SIRPA, SIRT5, SLC12A6, SLC13A3, SLC35E3, SNAP23, SORL1, SPAG9, SPOP, STOX2, STPG2, SUCLG2, SUGCT, SUMF1, TAFA2, TBC1D5, TCAIM, TDRD3, TERF2IP, THAP6, TIAM1, TMEM168, TMEM232, TNRC6A, TRDMT1, TRIM66, TRIP11, TRIQK, TSEN15, TTC14, TTC23L, UBL3, WBP2NL, WDR33, WWC3, XKR9, YLPM1, ZBTB37, ZFP30, ZFP64, ZMAT3, ZNF248, ZNF280D, ZNF430, ZNF717, ZNF718, ZNF75D, ZNF770, ZNF782, ZSCAN5A
Column: 41586_2025_9534_MOESM3_ESM.xlsx-Supplementary_Table_19-Unnamed_43

Paper: PMC12589125 (part 12 of 14)
